Paper: PMC7380266
Gene lists read by software from the paper's tables and supplementary files (Rummagene). Names were converted to human gene symbols, whatever the organism studied; row order is not kept.

Column: fimmu-11-01488.nxml--Symbol
Caption: canonical pathway analysis identified 39 genes related to Nrf2-mediated oxidative stress response in HUVECs (**Table 2**)  Differential expression of genes involved in Nrf2-antioxidant/electrophile response element signaling pathway, identified through microarray analysis of HUVEC treated with hydroxyureaENZYMESGSRGSTM2KLBSOD2HACD3MGST1CBR1RRASNRASAOX1PEPTIDASESCLPPENC1EPHX1TRANSCRIPTION REGULATORSQSTM1ATF4BACH1PMF1/PMF1-BGLAPCREBBPMAFGUBE2KFOSKINASE/OTHERSPRKCBPRKCZPIK3C2BDNAJB12FGFR3GSK3BPIK3R3PIK3C2APIK3CBDNAJB14DNAJC21FRS2PIK3R1PRKCEDNAJB4DNAJC18GAB1MAPK14
Genes (38): AOX1, ATF4, BACH1, CBR1, CLPP, CREBBP, DNAJB12, DNAJB14, DNAJB4, DNAJC18, DNAJC21, ENC1, EPHX1, FGFR3, FOS, FRS2, GAB1, GSK3B, GSR, GSTM2, HACD3, KLB, MAFG, MAPK14, MGST1, NRAS, PIK3C2A, PIK3C2B, PIK3CB, PIK3R1, PIK3R3, PRKCB, PRKCE, PRKCZ, RRAS, SOD2, SQSTM1, UBE2K
